Gene lists read by software from the paper's tables and supplementary files (Rummagene). Names were converted to human gene symbols, whatever the organism studied; row order is not kept.

Genes (19): ACTG1, DYNLL1, EEF1A1, EEF1G, EGR1, GNRH1, H2BC21, HSP90AB1, OSCP1, PHB1, PTPN23, RACK1, RPL10, RPS17, RPS7, RRM2, SLC3A2, TRIM28, TUBA1C
Column: ECAM2012-605154.nxml--Common_name
Caption: to ABR (P < 0.05). The top 10 significant up-/down-regulated genes are listed in **Table 1**  Top 10 up-/downregulated genes changing in response to abrin exposure arranged by fold change. Gene common name, description, and gene ontology classification (where known) are listedEGR1SLC3A2HIST2H2BEGNRH1TRIM28PHBRPL10DYNLL1RRM2OSCP1PTPN23TUBA1CEEF1A1ACTG1GNB2L1RPS7RPS17EEF1GHSP90AB1

Paper: PMC3179879
